Paper: PMC10875242
Source: Rummagene, which extracts columns of genes from supplementary tables. Genes are given as human symbols even where the study used another organism, and not in the table's order.

Column: main.nxml-Table_1-Genes
Genes (11): MT-ATP6, MT-ATP8, MT-CO1, MT-CO2, MT-CO3, MT-ND1, MT-ND2, MT-ND3, MT-ND4, MT-ND5, MT-ND6
